Gene lists read by software from the paper's tables and supplementary files (Rummagene). Names were converted to human gene symbols, whatever the organism studied; row order is not kept.

Genes (6): CCL5, NLRP3, CASP1, BAX, CYP1B1, IL18
Column: mmc1.docx-1-Gene

Genes (12): SPP1, CX3CR1, GZMA, PRF1, CD8A, CCR8, CD3D, ICOS, GNLY, ZAP70, IL18, CCL5
Column: mmc3.xlsx-Met_Ovary_345-Variable_2; mmc3.xlsx-Priority_Four_92-Variable_2

Paper: PMC13785498
